Paper: PMC10985247
Gene lists read by software from the paper's tables and supplementary files (Rummagene). Names were converted to human gene symbols, whatever the organism studied; row order is not kept.

Column: fpsyt-15-1363051.nxml-Table_1-Gene
Genes (6): CYP2D6 CYP3A5 CYP1A2 ABCB1 ABCG2 CYP3A4
